Paper: PMC10038663 (part 2 of 2)
Gene lists read by software from the paper's tables and supplementary files (Rummagene). Names were converted to human gene symbols, whatever the organism studied; row order is not kept.

Column: elife-73189-fig7-data1.xlsx-Suppl_Table-Supplementary_Table_Upregulated_transcriptional_regulator_in_situ_expression_patterns
Caption: induced by a node graft (79/84) have not previously been associated with neural induction (**Figure 7—source data 1**)  Sumary of changes for upregulated transcriptional regulators based on in situ expression patterns
Genes (89): TRIM24, ZNF469, RUNX1T1, TBX6, ENC1, JADE2, CRIP2, TCF12, LMO1, LIN28A, PRDM14, GLI3, CBFA2T2, TRIM9, ING5, DNMT3B, TGIF1, NRIP1, CDCA7, HEY1, MAML2, DACH1, ZIC3, LMX1B, MYT1L, MTA1, CNOT1, HOXB1, DMBX1, HIVEP3, SOX2, GBX2, MAFA, IVNS1ABP, SOX11, SP5, RB1, MEIS2, SNAI1, ETV4, SETD2, STOX2, STOX1, ZIC2, CITED4, SALL1, NKX1-2, MYCN, LHX5, IRX2, PDLIM4, TBL1XR1, ZEB2, GLI2, MEIS1, TAF1A, CBX1, TBXT, YEATS4, LIN28B, OTX2, SIX3, ZNF462, IGHMBP2, SOX3, ETV5, HESX1, BMI1, DNMT3A, NKX6-2, TCF7L1, PDCD4, CNOT2, ETV1, SOX1, KAT2B, FOXD3, CCND1, RFX3, KDM4A, NSD1, FEZF2, EYA2, SOX13, EZH2, TCF7L2, EOMES, PHTF1, ZNF423

Column: elife-73189-fig7-data3.xlsx-Suppl_Table_S10-Supplementary_Table_S10_in_situ_probes_by_digest
Caption: Chick Expressed Sequence Tag (ChEST) clones (Source Bioscience). Templates were linearized by restriction digest (**Figure 7—source data 3**)  Details of probes generated by digestion of cDNAs that were used for in situ hybridisation
Genes (52): SNAI1, EOMES, MSX2, OTX2, IRX2, SMAD7, HEY1, LIN28A, GATA4, HAND1, HOXB1, DACH1, GATA6, CDX2, SOX11, LMO7, MSX1, DLX3, EYA2, CDX4, CNOT1, KLF6, GATA5, KLF5, GLI3, STOX2, TGIF1, PITX2, CDX1, BMI1, LMX1B, CCND1, SOX3, SIX3, KLF2, KLF4, TBX6, NKX6-2, SOX2, ZIC2, GLI2, NANOG, SMAD6, DLX5, HESX1, SOX1, TBX3, CNOT2, GBX2, ID2, SP5, GATA2

Column: elife-73189-fig1-data1.xlsx-Suppl_Table_S16-Unnamed_7
Caption: were statistically significant with a p-value of ≤0.05 (i.e. coloured red or orange in **Figure 1—source data 1**)  RNAseq galGal3 analysis key and differentially expressed transcripts
Genes (2088): CRYBG2, DOLK, NREP, DMXL2, FAHD1, ARMH4, SDR42E1, ANKRD26, TAGLN, BDH2, CCL20, AHI1, CMTM4, KATNAL1, ALPK3, WNT4, PASK, ST3GAL1, PYROXD1, ATXN7L1, ARPP21, CCSER2, GFPT2, SNTB1, SLC2A1, CHEK2, SHTN1, TMEM248, SH3BGR, INHA, ZAR1, CAMK4, SNX18, DYNC2H1, OSBP2, RGS2, ANXA7, RNF182, CYP26C1, DIDO1, MT3, CLIC6, SCAF8, NTSR1, PBX4, ANO3, AKR1D1, MCF2, ARL6, CELSR1, TESC, SAT1, ARRDC3, SMAD7, SQOR, SLC25A42, PRKCH, ELAVL4, GYG2, TBX3, ST8SIA5, TMEM132E, TTC39C, PLCL2, SNN, AHNAK2, CYP27C1, HIPK2, THBS1, BEND3, WDR7, CYGB, FBXL20, GAPVD1, CCP110, SYT16, OSGIN2, GMIP, RAI1, PRUNE1, MTCL2, PPP1R13B, KLHDC8B, CDT1, TMEM184A, BIN1, MIER3, SLC38A9, NIN, TMEM38B, TANC1, FLVCR1, FZD8, DCPH1, GALC, HEY1, RAI14, PALB2, DCDC2B, EXD3, ANKRD31, NFYB, KIAA1217, TMEM51, CYP1B1, SVIL, CD99L2, SLC38A7, MALT1, MX1, PHF19, RNF144A, NTAQ1, TTI1, FRMD6, RAB11FIP5, NOTCH1, TENT5A, GID4, DOCK7, ADAMTS18, PITPNM1, CALML4, LRCH2, VPS13D, OVOL2, ZC3H12A, ZNF593, IGFBP3, ARHGAP32, WWC3, PLCB4, A4GALT, FOXO1, GPR160, PCSK5, SH3BP4, SYNDIG1L, PPM1F, EPAS1, CHST1, FOLR1, RALY, HLF, ROBO2, KMT2C, TRERF1, ARID5B, POLE, OLFM1, MYO16, FABP5, ATRNL1, ARNT2, HMCN1, ANK2, SMAD6, ADA, KSR1, TBXT, IRF8, EPHA7, SPRY2, LARP1B, ALDOB, CDKL1, MTSS1, INTS8, GALNS, MIA3, GREB1, FAAH, KLHL8, CCDC27, PCDH18, SIDT2, KIF3A, LMTK1, SLC22A4, SERPINB6, HDAC2, FZD6, FAM78B, STEAP1, SLC8A1, GLI3, FHOD3, SERINC2, ERAP1, TPD52L1, POPDC3, TM2D1, SNCAIP, WASF3, TRIM27, RGS14, REV3L, CAPN1, GBX2, MRAS, INTS9, ZFYVE26, CFC1B, EDNRA, GIPC2, HBS1L, DACT2, EML1, GDAP1, DPH2, PRDM11, VGLL1, UGT1A1, CLDN3, SLC25A16, TNNI1, MIDEAS, TINAGL1, NPPA, DCBLD1, SIGIRR, SDSL, SERPINI1, PIKFYVE, MSX2, SENP2, TCN2, RNF152, TUFT1, ACTA1, VAT1L, BPI, DIPK1A, COL9A3, ASXL1, SLC49A4, RBM38, ACBD7, TEX11, CIAO2B, PTPRJ, FRRS1L, ZNF292, KIF14, BCORL1, NKAIN2, GAREM1, UNC5B, DTX2, TRMT13, CAMK1G, CRMP1, CLEC3B, PLET1, SARM1, ATP7B, TTC7B, KLHL23, NCAM1, BTBD8, PTBP3, RNF128, MAN2A2, TTC19, METTL13, RASA4, BPHL, SLC25A38, BLVRA, MCM3AP, SORCS2, MLXIP, IGSF11, ENDOD1, SRR, LAMTOR3, RBBP8NL, ZBTB34, ROR2, PLSCR4, ITGB3, MS4A15, FAM184B, DHRSX, KIF13B, ADCYAP1R1, FAM219A, CXCL12, ANO6, TET1, NETO2, SGK1, DNAAF5, UXS1, SNX29, RNF216, ENPP6, KCNQ4, LTBP3, GGA2, NIBAN2, PROSER2, RUSC2, UNC93B1, SLC37A2, SLCO4A1, TRIM2, RERGL, RNF121, ASPG, ALS2CL, CBFA2T2, GPR137C, TMT1A, FBN1, PDE4B, HOMER2, RSRC2, SPP1, TUSC3, GPC3, CASP1, ZHX1, CADM2, FAM222A, GSE1, CAPN6, SENP7, DUSP5, FBXW4, TRIM35, RSPO3, MFSD12, CUEDC1, NEIL3, COL4A2, LPCAT1, CASTOR1, WDR19, SEMA3C, APPL2, LPAR1, DLC1, MDH1B, PKP3, RBBP6, DOCK4, THRA, LSM14B, EPS15L1, S1PR3, UGT8, TMOD1, DOC2B, ASCL2, TCIM, FAM3C, PTEN, RFLNB, ATAD1, ZNF142, P2RX4, SS18L2, CDH2, CLCN5, FGF13, ZNF704, GABRA1, MGAT5, TPM1, CHLSN, FDPS, LAMA5, EMP2, IL22RA1, BMP2, FAM20C, CRB2, C9orf72, F8, KLHL28, CAV2, MED28, CDAN1, KEL, KLHL25, CLYBL, STK17A, SECISBP2L, SAYSD1, GATA3, SPNS2, TOR4A, MSX1, ZNF567, CADPS2, MELTF, KCTD8, LIPA, ST6GAL2, SLC16A7, CEBPB, CLCNKB, DYNC2LI1, TRIT1, EDN1, NFASC, XK, TSNAX, CDK18, VILL, KCTD15, PPL, A2M, ZBTB47, NSD2, GPT2, MCM8, ATP11A, DAPK3, GPATCH8, MGAT4C, PTPN6, DIO2, GATA2, SFRP1, ZMYND11, PLCB1, SALL1, TERT, SEC24D, SERTAD2, ABCC1, CISH, ZBTB21, TRIM14, RASSF7, SLC6A14, FZD5, CCN2, SGCD, MARVELD3, MMP11, CTSC, CEP290, PTPRZ1, USP2, RPGR, PIGN, VCAN, CNTN2, JDP2, RHOB, DSE, PCGF3, NTNG1, GGH, TESK2, MBD2, SCG3, ADAMTS17, KCNG2, CLSTN3, MYCN, ST6GALNAC6, PLEKHF1, CSRNP1, TRIM9, PLPP3, WDR37, FBXW10, LIMD2, SCARB1, BCL9L, KLF6, PERP, DMBX1, CERS4, IL17RD, EDNRB, CMAS, RGMB, ARHGDIB, COL12A1, CD99, ANKIB1, SETD2, MISP, EEF2K, RPGRIP1L, HAPLN1, SOS1, LIPG, EOMES, FER, GAS6, SGSM3, CEP95, BMERB1, PIK3CG, CASP8AP2, INPP4B, ABL2, GAN, TRMT61A, HID1, SHISA2, CMC2, ZFP1, TGIF1, COQ10B, RAPGEF2, RXRA, ZIC3, CCN1, SLC29A3, RASD1, ALMS1, FBXL2, SORCS1, SNED1, PCP4, PROCR, SERGEF, CXCL14, PDZK1IP1, TRAM2, DNAAF9, GLYCTK, IFT54, HTRA1, CRTC1, PRXL2C, HEATR5A, VTI1A, AGBL1, SLC26A9, LRSAM1, MAP1LC3C, JMJD4, KIF1B, SLC22A23, CXCL8, RPIA, IFT172, TBC1D4, EPC1, UBASH3B, TRAF3IP2, CRISPLD1, SLC25A33, RAPGEF1, SLC4A1, DIP2C, VSTM2L, UNKL, CAST, ALKBH4, SLC26A2, GHRH, CEP170B, EME1, RHBDD1, GIP, TTPA, TPCN1, PITX3, MYO18A, PLCXD2, EDN2, PDE6H, TOE1, SNAI1, NBAS, NET1, SAR1B, CBLB, RECQL5, CLN8, CDX2, SOX11, EFR3B, RHOV, USP44, DACH1, MDGA2, GABRB2, BICRAL, OSBPL5, GLDC, ABR, NELL2, CA5B, ADAM12, SLC12A3, ELF3, FANCG, PITPNM2, SPOCK1, ARHGEF19, ELF1, CTTNBP2NL, FRYL, MIPOL1, SESN3, FLRT2, CYTH3, TMEM260, SYNJ2, TPTE2, PCNT, MTHFR, ZHX2, NAV2, NHERF2, SLC35E3, PIK3R3, LRRCC1, TBL1XR1, LRBA, ABCB9, TM7SF3, UPK1B, ZNF385D, NBL1, PDLIM5, MAPK15, STARD8, XPC, AUTS2, BAZ1A, CHST2, SRCIN1, ERLEC1, UGCG, FGGY, ANO10, CCDC125, TOX2, ADAD1, CDH11, TSNARE1, S100A6, TXNDC16, PDCD4, RPS6KA6, ANGPTL4, FGB, PLCG1, GAB1, KANSL1L, ELP6, MAP1A, CCDC30, STMN2, TUBA4A, GPD1, NIBAN1, RHOC, MTUS1, PDGFB, RAB3B, SLC44A5, CLBA1, AP5M1, NKAIN3, NT5C1B, PIGQ, NDRG1, PIK3R6, ELOVL7, ZBTB24, TUB, ARAP2, SOX5, MRTFA, PITPNC1, RDH10, KCTD1, AIF1L, PRKD3, SLC39A10, FGFR3, BRAF, AKR7A2, DOCK11, SCD5, WRNIP1, SLITRK3, ATP7A, CLIP4, ZMAT3, PRKG2, RECK, CMTM8, HSPB8, EOGT, TTC28, PTPN3, USF3, FEZF2, STARD13, GOLGA5, KIF26A, WNK1, HPS3, OTUD7B, NMI, WNT2, PPP1R1C, MBIP, PPEF1, JMY, JAG1, FARS2, NEK3, LGR5, JAG2, SIAH1, UPF3A, ZZEF1, ZNF398, MAP3K1, S1PR1, ZFAND1, FHDC1, PTER, ISCA1, FRZB, KLF8, LDB2, SGCE, SPRED1, LRIG3, DLX3, SMAD9, PTPRB, CHST11, CFI, ARL2BP, TMEFF2, ZBTB18, PTN, RMC1, PDE7A, MAP3K5, KIF5C, RAPGEF6, MYH15, NID1, ZNF638, TMEM161B, DUSP4, SCG2, PDE7B, GDE1, MCM5, PLCL1, KRT5, GRHL3, ID2, FADS1, NKD1, KIFAP3, MAPT, UQCRB, ADAMTS9, RTRAF, NHERF1, EPHX1, TANC2, ITPR2, MPPED1, CPEB4, IGDCC3, LRRC72, KRT14, BMP7, NME7, IGFBP7, USP20, NFATC1, SREK1, RPS25, SMCHD1, CAAP1, IMMP1L, WNT10A, PRSS23, DOCK5, SLC25A26, ZRANB3, CAVIN4, BBX, HOXB1, PLEKHB2, LANCL3, PRPS2, AXIN2, MCM9, NDST1, EGFR, WDFY3, SEC14L1, WDR25, PID1, COQ2, COL2A1, EPHA2, NANOG, RRAGC, KNTC1, BCL7A, NCOR2, MGAT3, CHD2, APOA5, IQSEC1, DIP2B, ZDHHC14, EMILIN2, GNAO1, POU4F3, TECR, IGSF21, CSRP2, GLUL, NID2, HMBOX1, COBLL1, ITSN2, KCNAB2, PAXBP1, FGFR2, GSTA3, ACTG2, PEX11A, TYRO3, RUSC1, ARHGAP39, CWC15, SKIC3, TIAM1, SMTNL2, CNMD, ZBTB17, EP400, HNF1B, PPM1E, KIAA0408, APPL1, BHLHE40, RNF123, DIRAS2, DENND4C, WDR20, VPS13B, KMT2E, CALR3, SPATA2L, CDC14B, SMARCA1, B3GNT7, TLR4, ANO2, WDPCP, SCAP, DVL3, STXBP4, TBC1D16, TET2, TPRKB, SH3GL2, TJAP1, NGB, LHX5, IL11RA, PML, VLDLR, FURIN, ZC3H12B, SBNO2, MYC, ARHGEF11, DNAI1, MAP2, NDOR1, WNT16, PLXNA2, PGAP6, CRAMP1, ST8SIA2, OSBPL1A, INF2, GAD1, NOS1, SYDE2, BICD1, PPM1K, TMEM53, DBNDD2, PLCD1, SREK1IP1, WDR90, SGMS1, DSP, CCDC28A, THBD, TADA2B, PIANP, MVP, CEP250, UTRN, LLPH, C2CD2L, GCHFR, PHPT1, ABCC10, ATF1, FILIP1, KIF21A, ACOT11, STIL, STARD4, AIFM2, MOV10, SYNJ1, PTCHD1, ITPK1, MPPED2, GNPTAB, ANXA2, ANPEP, RAD51C, OTX2, MACROH2A2, MAP3K4, TGFBI, LPAR4, TPCN2, KCNC2, FAM169A, MXRA5, TEAD3, MAML1, RGMA, INO80D, PLTP, AKT3, CREG1, IRX1, RGS20, KCNK12, RCBTB2, SOX2, ZBTB1, TGFA, CALD1, LIMA1, VWF, UNC13D, SULT1B1, ARHGAP5, TIMP3, CCND1, SHB, IRF1, ATP13A4, STX11, CYBB, LGALS3, KCNJ15, CTBP2, CYSLTR1, BMPER, PARP9, FAT3, RASAL2, NBEAL2, SHPK, HOXA2, BLTP1, PIWIL1, COASY, FGD4, NKIRAS1, CD109, GJB1, DPP4, FAIM2, SCLT1, MAPKAPK2, AFAP1L1, KMT5B, CHST3, SGSM2, RNF43, ARHGAP22, CELF6, EPS8L2, CABIN1, KCNA3, EFHD1, SAFB2, RBM33, TMEM41A, DSG2, BIRC7, DOP1B, NELL1, CCDC141, SLC1A3, PPM1A, KPNA7, NSG1, ZEB2, CEP350, GATA4, RBM43, SOX3, FKBP5, CAPRIN2, SYNPR, ADM, CCDC91, DISP1, MED13L, NOVA1, NUAK1, IRF2, AHR, ASAP2, CSTPP1, RCAN2, SHROOM3, BLTP3A, GRHL2, GOLGA4, RAB11FIP4, TAF1A, ITGA6, HACD4, PTPN21, RASGEF1B, ACSS3, CSTA, CYP26A1, TRIM24, RNF183, SLC44A3, SLC7A11, DUSP6, CEP152, LMO1, FRAS1, KIF13A, PGAP1, LMO7, BTG2, HESX1, ALG1, TIAM2, GNPDA1, ADGRL3, SLC28A3, MICU3, CNTNAP1, CRACDL, GLI2, IPMK, NOXA1, TMEM41B, TRPM7, MATCAP1, PADI1, ICE2, CKB, SLCO5A1, PACS2, ARHGAP42, ALKBH3, TMCC2, NOM1, CCDC88A, CADM1, GSN, ANKH, IKBIP, SEC61B, DNMT3B, GPR155, AFAP1L2, EPHB2, DNA2, FYN, NOL6, SEMA6D, PPARA, ABHD11, RGS12, OSBPL6, COL1A2, DR1, ENTPD8, DGKZ, C1orf115, TEAD4, CTPS1, THSD4, METRN, FOXG1, TRANK1, OXR1, DIS3L2, CES1, SLC26A4, FBXL7, CDH6, C19orf44, HTR4, NCS1, DDO, PKHD1, OTOR, CNOT2, LAMC2, DENND3, AMDHD2, INPP4A, CAV1, CYP39A1, SLC1A1, RADX, FAM43A, ASH1L, SAMD12, HBEGF, NEXMIF, ENC1, GPRC5C, IRF7, C1orf52, MYH9, DCTN2, GHR, CENPV, TMEM121, BBS9, CAMK2G, DBNDD1, HECTD4, SIPA1L2, UST, IDS, C2CD3, MICAL3, DAPP1, RIPOR2, GRM7, ZDHHC4, PKD2, LRIG1, LTBP1, CREB3L1, PBLD, FRMD4A, CHRD, WFIKKN2, ARC, SLC16A10, ARRDC4, SELENOP, MTREX, GLI1, FECH, NEFM, LTF, PLB1, LIN7A, GRHL1, KIF24, BEND6, IRS2, RB1, UNK, SOD3, ZNF521, CDKN1B, DUSP29, CGN, ROGDI, TMTC1, KLC1, TRAK1, THY1, SSH1, PRRG4, RREB1, GSTCD, WDR86, SOX1, MYLK, USP53, MED14, ZNF516, QPCT, METTL8, CDS1, GALNT7, TBC1D19, PLCXD1, RARB, FOXD3, PIGO, PARD6B, FABP3, STRN, NUB1, ETV5, IL10RB, MIGA1, ITGB3BP, FLT1, CPT2, BACH1, AGPAT2, ASRGL1, KCNJ16, TNFRSF6B, PPARGC1A, SETD9, CEP104, LMBRD2, ACBD5, NQO2, PLA2G2E, SORL1, NSD1, SOX9, ANXA8, FBLN1, DYNC2I1, MYT1L, CLTRN, PGM1, BMI1, RGS4, TMTC2, SHCBP1, NSUN3, DNER, PCYT1B, SEMA3D, NAGLU, GCC2, LACTB2, FAABTP, ARHGEF4, NHSL2, ERBB4, FANCC, ELOVL1, RELL1, RALGAPA2, ARSJ, EEA1, ELMOD1, SOCS1, MMP17, NCAPG2, RUBCN, TRPC3, MBNL2, XRCC4, SNX8, EIF2AK4, BLTP3B, NEXN, SLCO3A1, BAMBI, XIRP1, VTN, CCN4, SAMD4A, INTU, SEL1L, CYYR1, SLC16A6, ATF3, BPIFC, NPR3, LAMB3, GPRC5A, MTCL1, TPP1, TCF7, WIF1, IKZF2, ITGB8, MID1, FAN1, MXRA7, SCN1A, ARHGEF10, ENPP3, FAM114A1, PHACTR3, WBP1L, KANK4, SIN3A, LAMP5, COPS7A, KLF5, WDR41, SLC6A15, GSAP, MSLN, ASTN1, DCX, TMEM9, LZTS3, PLEKHG1, EPHA5, MYL4, AGTRAP, SEMA3F, KCNG1, TASOR, MAP3K9, LYPD6B, LIMS1, XPNPEP3, ALCAM, DENND2B, DTNB, PAK6, VPS13A, CSGALNACT2, IFNGR2, ALDH3B1, DLGAP2, CSGALNACT1, SLC9A3, SGCG, ARRDC1, CDO1, KCNRG, ABCC3, ITCH, TBX6, SPDEF, ERI2, CHODL, STON2, SNX19, RNF157, APBB3, SYK, STRIP2, GSTK1, ETS2, BCR, ERCC6L2, TNNT2, CEP170, THOC2, CDH4, CLCN6, RGN, RASA3, SLC10A4, ENPP2, APOA1, DPYSL4, NRARP, USP49, CDX4, SPTLC3, CHRM4, AEBP2, CREBL2, KIZ, PALLD, GGT1, DGKK, TGM4, PPIE, FABP6, WNT11, NRDE2, RFX2, HOPX, STOX2, TEDC2, SFR1, SYCP3, PTX3, WFIKKN1, ROBO1, CEP164, C1orf116, RIMKLB, BTD, ZFAND4, LARP7, BAIAP2, FARP2, MED23, NKX1-2, SLC41A3, WNT9B, ZBTB46, SACK1F, OSBPL8, EFCAB7, HEBP1, OGFR, TM4SF1, PTGS2, TTC36, BCLAF1, OTUD7A, TUT7, CNOT6L, DLX5, PXK, PRICKLE2, REPS2, PARP6, NOX4, DAB2, ARHGEF10L, SYNC, FGD5, LURAP1L, OAF, CAMKK2, RPS6KL1, KCNK1, KIAA1755, RBP4, REEP1, ANKRD50, REST, MLPH, MCC, DRAM1, B4GALNT4, SLC45A4, BOK, RAB26, TOX3, F3, SLC6A6, B4GALNT3, WSB2, PDGFD, NBEAL1, ARL4C, CTNS, MICAL2, SEMA3G, CDK2AP1, STK32A, SLC2A9, SH2D4A, PCCB, KCNJ5, GLA, MOB3B, IFT70A, SEMA6A, DLL1, LFNG, GPR157, CAPN10, LRRC31, TMOD2, TRAPPC9, COL9A1, KIF27, TRPV6, PLEKHN1, COMMD2, OLFML2B, BAG5, MCRIP2, PINK1, ATP10B, SPART, GBE1, SLC4A8, UNC45A, AACS, JPH1, FOXN3, ZFYVE28, SVEP1, NXN, MPP7, SYT9, CHN2, CA2, TXNRD1, C21orf91, TSKU, TMEM200A, CARD8, BRD3, EMB, HTATIP2, PDZD8, EVPL, ZNF423, BBOX1, MID1IP1, TMCC3, SH3PXD2B, CDON, B3GALNT1, ROR1, ZNF8, ADAMTS1, RGS3, IQGAP2, WRN, SH3PXD2A, WNK2, SOBP, PRIM1, FICD, ACOT7, NPC2, MEX3A, SNX10, REEP2, NSMCE2, ZBTB49, NECAB3, ARHGEF37, NUDT5, PRICKLE1, MAP3K2, PIK3CB, TRIB2, GREB1L, ZNF804B, AP3B2, KCNAB1, PLCH1, MAP3K15, ZNF532, LSP1, KRT10, FAM91A1, ASPHD2, CASR, SIX4, SASH1, TOM1L2, EFNB2, SCNN1B, LMX1B, ACSS1, DENND5B, PAK1, DCLK2, FBN2, RASL10B, SLC5A11, ALPL, RGS9, RALGDS, RD3, PDLIM4, PHLDB1, ARFGEF3, TOR3A, KCNK2, TLE1, PSD3, ACADL, MARCHF3, KLHDC1, HUNK, DAB1, CTHRC1, VAMP7, LRRC8D, AP5Z1, KAZALD1, MICALL1, DENND2A, SP5, UCKL1, STEAP3, UNG, CASP10, LAD1, RAB4A, RERG, ADAMTS6, KANK3, ZCCHC9, MAFA, BBS4, ENPP4, RAPH1, TNC, FLT4, OPHN1, ABCA1, SPHK1, ZFPM1, TMEM63C, BID, SCX, GATA6, ENKUR, RETSAT, SRPX, PIM1, ST3GAL3, ATN1, CTC1, APBA2, MCEE, KLF4, TMPRSS9, SNCB, DDX25, REEP5, TRIM68, MTA1, TMEM245, STEAP4, LRCH1, LRRFIP1, PGM2L1, TTR, PHKA2, GPRIN3, TFF2, PMEL, BACH2, ABHD5, SLBP, TNIK, SLC16A12, GULP1, PRODH, CAMKK1, ADGRG2, SOCS3, IL13RA1, SOX14, PRKAR2B, TMPRSS2, SLC25A24, ACSBG2, NIPAL4, IGDCC4, NUP210, CACNA2D1, ASCC3, NOXO1, FMR1, SRD5A1, CEP162, THRAP3, PANX2, ARID4B, ADAMTS20, KIF25, CCN6, KIF1A, VEGFC, SACS, SLC25A29, PGP, PPM1J, ARHGEF12, SRL, ASTN2, PITX2, DCHS1, DIPK1B, TRAK2, WBP2, S100A11, GJB6, BAIAP2L1, DOP1A, PIH1D2, ARL16, AIFM3, NPTXR, ZBTB41, POLL, PTS, MYO9A, ELAPOR2, RICTOR, TUBGCP6, SPAG6, DBX2, GPR153, PANK2, CDKL2, BRD10, SIK1, ATP2B1, LMLN, NHS, MSI1, INPP5F, TUBB6, FBLN2, ASTL, ZNF462, CNTNAP5, EYA2, TMEM132B, SEMA5A, DIO3, GATA5, RAD54L, FAM149B1, PTPRO, DNMT3A, WDR35, UHRF2, HS6ST2, PCDH8, RCAN1, CHCHD7, NEK1, PPIC, HOOK1, ADNP, TOMM6, MFSD6, ITPRIP, TJP3, CASKIN2, NPHP4, MOGAT1, PRKCB, VEPH1, CEP112, DNLZ, STOX1, CACNG7, MAGI1, DGKE, ZNF618, RDH14, SYTL2, CA9, TMF1, KIRREL3, OSBPL3, DAB2IP, CHGA, PLK2, GIN1, CHGB, MT4, SPEG, PRDM1, RESF1, MEST, PDZRN3, PLXNB1, FOXP2, ZFX, CD200R1, HSBP1L1, DAP, FGG, STT3A, TMEM35A, ACTC1, CDR2L, CP, BSPRY, SCUBE2, ANO4, CYFIP2, TPK1, FUNDC1, SLC18A1, NRIP1, CORO2A, KLHDC8A, YPEL1, CCNA1, ALPI, TTC8, RHOBTB2, IRX2, ATP8B1, ADORA2A, NUAK2, PACS1, MIGA2, HTT, ZNF608, SULF2, SNAPC4, PTGER4, FAM13A, GUCY1B1, MANEA, ANK1, DNAH17, DTX3L, FRMD1, HOXC6, HS6ST1, PTAR1, ARMC9, SMARCA2, MYO1D, MAPK13, TTC12, ATG2B, C12orf43, FREM2, MAP4K3, RBPMS, SMPD2, POF1B, MAPKBP1, ST3GAL6, NFKBIZ, NCKIPSD, APOB, RHBDF1, TSPAN18, AMPD3, DMRT1, PARVB, PPP3CA, NTN1, SLC45A1, GGT5, STYK1, WNT5B, ITPRID2, CHST15, KIRREL1, ZNF592, RIPOR3, TACC1, PITX1, ERCC4, SETD4, ABCB11, CARHSP1, MDM2, SLC43A2, SP2, TAF1D, MARCHF2, WSCD1, FANCM, LIF, IRF2BP2, MIMS2, AGL, P3H3, ARHGAP6, GGCT, DVL1, ZMYM2, FGD3, PNKD, EMILIN3, EGFL6, SLC5A1, RBM47, SNX25, VSTM2A, KREMEN1, TMEM106C, BRWD3, MATN2, RAB8B, DYNC2I2, ABCA5, DGAT2, MAPK8IP3, TENM4, STX7, FGFR1, JADE2, ILDR2, NHLRC3, APBA1, CEP135, ASPNAT, ZFHX3, KIF21B, PTK2B, PHLDA2, TFAP2C, AREG, VASH2, CAVIN2, CTSH, PDHA1, CAVIN1, MRC2, SAMD11, COL4A1, GPR176, TSPOAP1, DRAXIN, SDK2, WWTR1, KCNK5, MOGAT2, VEGFA, CHSY1, AMN1, RB1CC1, TRIM3, AOPEP, PTHLH, NR3C2, TC2N, STK10, ETV4, LETM2, PDE10A, SPATA13, CYTL1, DPYSL3, HYCC2, WASF1, CLMN, SDCCAG8, AGR2, JAKMIP2, KCNJ3, HOMER3, ANTXR2, PDLIM1, WDR54, TPRN, EMP1, ADAMTS12, EGLN3, MEIS2, PCDH17, PPDPFL, IGHMBP2, WFDC2, KMT2A, POMT2, SZT2, APLP2, ACKR3, ERCC6, LSM11, CCNI2, CBLN2, ADSS1, METTL24, LRRC75A, MLLT3, PTPN13, ERICH1, EXOC3L1, KITLG, IQSEC3, SPSB4, SCNN1G, FRMD4B, BEAN1, FMO4, SLC37A1, SPRY1, PPARG, MYL9, LATS2, PPP6R2, SCML2, CCL4, ADRB1, L3HYPDH, GAD2, HIVEP2, CFAP300, TMEM79, CEP19, CUTC, RALGAPA1, RFX3, CDCA7, CMTR1, KLF2, USP31, ENTPD3, SPECC1, LPIN1, DEF6, CBLN4, ZMYM3, UPK3B, SULT1C3, FBP1, SLC12A4, WNT3A, TET3, BCAS3, KCTD14, BDNF, SCG5, PEAK1, NEDD4L, SEC11C, HOXB4, LHFPL2, RUNX1T1, CNTN4, ZNF236, MSANTD3, SALL3, HECW2, SOX13, AMOTL1, KALRN, ATP1A1, TMEM47, DGKD, GPRC5B, NPAT, FLVCR2, RBM46, HS3ST5, PARVA, PCMTD2, ING5, BAK1, POLH, SKIL, PTPRM, CAMTA1, NT5E, ARSH, CREG2, SLC25A30, ETV1, ATOSB, APOD, ZNRF2, CERS6, PIK3C2B, RIOX2, SRPK3, DEPDC5, EPG5, TIPE1, PLD1, ZNF839, RIN2, PPIP5K2, ATCAY, EPHA4, CDK14, VWA2, CCNY, PLAG1, POLQ, SLC1A2, EZR, ZNRF1, SKAP2, SEPTIN9, CD9, GPX3, SPIRE1, NXPE3, TECPR2, DPAGT1, TBC1D24
